Paper: PMC11025273
Gene lists read by software from the paper's tables and supplementary files (Rummagene). Names were converted to human gene symbols, whatever the organism studied; row order is not kept.

Column: 12967_2024_Article_5115.nxml-Table_1-Gene_Name
Genes (10): ATP5MF-PTCD1, ATP5PF, COX4I1, NDUFB2, NDUFB6, NDUFB7, NDUFC1, NDUFS1, UQCRC2, UQCRQ

Column: 12967_2024_5115_MOESM3_ESM.xlsx-inf_for_can-en_id
Genes (336): ABCA4, ABCA5, ABHD12, ACAN, ACER1, ACTR2, ADCK1, ADGRL1, ADO, AIMP1, AKAP1, AKAP8, ALKBH1, ANGPTL3, ANKRD27, ANKRD34A, ANTKMT, AREL1, ARFGEF2, ARID3B, ASF1A, ATP1A3, ATP2B1, ATP5MF-PTCD1, ATP5PF, ATP6V1F, ATXN7L3B, AURKC, B4GALNT3, BAX, BCAS3, BICRA, BRF1, BTBD6, BTF3, C19orf25, C6orf120, CALN1, CAMSAP3, CBLL1, CCDC154, CCDC190, CCDC194, CCDC38, CD2BP2, CDC26, CDH7, CEACAM19, CGB8, CHCHD5, CINP, CKM, CLDN8, CLPTM1, CLTA, CLTC, CNIH1, CNIH4, COG7, COMMD1, COMMD8, COX4I1, CPLX2, CRIP3, CWF19L1, DAND5, DCXR, DDX19A, DDX4, DDX50, DIMT1, DLGAP3, DNAJB1, DNAJC12, DNAJC14, DNAJC30, DOC2A, DYNAP, DYNLT1, EGR4, EID2, EIF2AK2, EIF3C, EIF4E, ELOF1, EMC10, ENGASE, EPCAM, ERCC8, ERVV-1, ERVV-2, EXOSC9, FAM120A, FAM184B, FAM185A, FAM216A, FAM222B, FBXO11, FLYWCH2, FNDC10, GALK1, GALNT8, GET3, GFER, GFY, GLG1, GLOD4, GNA13, GNRHR, GPR63, GTF2F1, GTF2H5, GTF3C1, HAND2, HAPLN1, HBE1, HBQ1, HES5, HIBCH, HINT1, HPSE, HTR1E, HUWE1, IDH3G, IFRD1, INSM1, INVS, IPO7, JOSD2, KAT7, KCNJ18, KIAA1671, KLF14, KLHL11, KLK1, KLK14, KLRG2, KRT8, KRTAP5-8, LAMTOR2, LARP1B, LARP4, LARS2, LCT, LGALS9C, LPA, LRRIQ4, LSM11, LVRN, LYG2, MAEL, MAGEB1, MAP2K7, MAP4K3, MAP4K4, MARCHF9, MBD3, MCMBP, ME2, MERTK, METTL25B, MFSD11, MINPP1, MIS18BP1, MPC2, MRLN, MRPL22, MRPL34, MRPL50, MRPS18C, MRPS27, MRS2, MTLN, MTOR, MTPN, MYB, N4BP2, NAA11, NAA30, NAT16, NDUFB2, NDUFB6, NDUFB7, NDUFC1, NDUFS1, NEDD8, NEURL3, NKAIN3, NKX2-2, NKX6-3, NNT, NPFFR2, NRXN2, NSL1, NTSR2, NUDC, NUDCD2, NUFIP2, NUTM1, OR51E2, PANK1, PAX2, PCBP1, PCDHB8, PCDHB9, PCGF2, PCLO, PCSK1N, PCYT2, PDCL2, PDXDC1, PGAP4, PGRMC1, PHF12, PIN4, PINX1, PIWIL2, PLA2G2D, PLEKHJ1, PLGRKT, PMF1-BGLAP, PNPO, POLD3, POLE4, POLR3B, PPDPFL, PPFIA1, PPFIBP2, PRADC1, PRIMPOL, PRR14, PRR20G, PSME2, PSMF1, PTRHD1, PWP2, QRICH2, RAB18, RAB40C, RABL6, RB1CC1, RBM17, REPIN1, REXO1, RFFL, RNF4, RNF40, RPA2, RPL10L, RPL13A, RPL19, RPL41, RPS15A, RPSA, RSBN1L, RTL8B, SAP30BP, SCN4A, SDF2, SEC13, SEC61B, SH2D3A, SLC12A5, SLC17A7, SLC22A1, SLC25A3, SLC29A2, SLC2A8, SLC35G3, SLITRK1, SMG1, SMIM47, SMIM8, SMN2, SNW1, SPANXB1, SPHK2, SRGAP1, STAT1, STATH, SUPT4H1, SURF4, SYT9, SYTL5, TAC3, TAF12, TAF15, TAMM41, TBXT, TCP11L1, TFAP2D, TFPT, THAP11, THOC2, THOC7, TIGAR, TIGIT, TINAG, TMED1, TMEM141, TMEM256, TMEM33, TMEM86B, TRAPPC5, TRAPPC6A, TRIM54, TRIM73, TRIM74, TRIML2, TRMT10A, TSPEAR, TUBB4B, TUBGCP3, UAP1, UBQLN1, UCP1, UGT2B15, UQCRC2, UQCRQ, VPS33A, VTI1A, WASHC5, WNK4, WNT8B, WSCD2, XPO7, YIPF4, YME1L1, ZBTB24, ZCCHC8, ZNF239, ZNF263, ZNF341, ZNF584, ZNF75A, ZNF891

Column: 12967_2024_5115_MOESM3_ESM.xlsx-inf_for_can-names
Genes (336): ABCA4, ABCA5, ABHD12, ACAN, ACER1, ACTR2, ADCK1, ADGRL1, ADO, AIMP1, AKAP1, AKAP8, ALKBH1, ANGPTL3, ANKRD27, ANKRD34A, ANTKMT, AREL1, ARFGEF2, ARID3B, ASF1A, ATP1A3, ATP2B1, ATP5MF-PTCD1, ATP5PF, ATP6V1F, ATXN7L3B, AURKC, B4GALNT3, BAX, BCAS3, BICRA, BRF1, BTBD6, BTF3, C19orf25, C6orf120, CALN1, CAMSAP3, CBLL1, CCDC154, CCDC190, CCDC194, CCDC38, CD2BP2, CDC26, CDH7, CEACAM19, CGB8, CHCHD5, CINP, CKM, CLDN8, CLPTM1, CLTA, CLTC, CNIH1, CNIH4, COG7, COMMD1, COMMD8, COX4I1, CPLX2, CRIP3, CWF19L1, DAND5, DCXR, DDX19A, DDX4, DDX50, DIMT1, DLGAP3, DNAJB1, DNAJC12, DNAJC14, DNAJC30, DOC2A, DYNAP, DYNLT1, EGR4, EID2, EIF2AK2, EIF3C, EIF4E, ELOF1, EMC10, ENGASE, EPCAM, ERCC8, ERVV-1, ERVV-2, EXOSC9, FAM120A, FAM184B, FAM185A, FAM216A, FAM222B, FBXO11, FLYWCH2, FNDC10, GALK1, GALNT8, GET3, GFER, GFY, GLG1, GLOD4, GNA13, GNRHR, GPR63, GTF2F1, GTF2H5, GTF3C1, HAND2, HAPLN1, HBE1, HBQ1, HES5, HIBCH, HINT1, HPSE, HTR1E, HUWE1, IDH3G, IFRD1, INSM1, INVS, IPO7, JOSD2, KAT7, KCNJ18, KIAA1671, KLF14, KLHL11, KLK1, KLK14, KLRG2, KRT8, KRTAP5-8, LAMTOR2, LARP1B, LARP4, LARS2, LCT, LGALS9C, LPA, LRRIQ4, LSM11, LVRN, LYG2, MAEL, MAGEB1, MAP2K7, MAP4K3, MAP4K4, MARCHF9, MBD3, MCMBP, ME2, MERTK, METTL25B, MFSD11, MINPP1, MIS18BP1, MPC2, MRLN, MRPL22, MRPL34, MRPL50, MRPS18C, MRPS27, MRS2, MTLN, MTOR, MTPN, MYB, N4BP2, NAA11, NAA30, NAT16, NDUFB2, NDUFB6, NDUFB7, NDUFC1, NDUFS1, NEDD8, NEURL3, NKAIN3, NKX2-2, NKX6-3, NNT, NOMO2, NPFFR2, NRXN2, NSL1, NTSR2, NUDC, NUDCD2, NUFIP2, NUTM1, OR51E2, PANK1, PAX2, PCBP1, PCDHB8, PCDHB9, PCGF2, PCLO, PCSK1N, PCYT2, PDCL2, PDXDC1, PGAP4, PGRMC1, PHF12, PIN4, PINX1, PIWIL2, PLA2G2D, PLEKHJ1, PLGRKT, PMF1-BGLAP, PNPO, POLD3, POLE4, POLR3B, PPDPFL, PPFIA1, PPFIBP2, PRADC1, PRIMPOL, PRR14, PRR20G, PSME2, PSMF1, PTRHD1, PWP2, QRICH2, RAB18, RAB40C, RABL6, RB1CC1, RBM17, REPIN1, REXO1, RFFL, RNF4, RNF40, RPA2, RPL10L, RPL13A, RPL19, RPL41, RPS15A, RPSA, RSBN1L, RTL8B, SAP30BP, SCN4A, SDF2, SEC13, SEC61B, SH2D3A, SLC12A5, SLC17A7, SLC22A1, SLC25A3, SLC29A2, SLC2A8, SLC35G3, SLITRK1, SMG1, SMIM8, SMN2, SNW1, SPANXB1, SPHK2, SRGAP1, STAT1, STATH, SUPT4H1, SURF4, SYT9, SYTL5, TAC3, TAF12, TAF15, TAMM41, TBXT, TCP11L1, TFAP2D, TFPT, THAP11, THOC2, THOC7, TIGAR, TIGIT, TINAG, TMED1, TMEM141, TMEM256, TMEM33, TMEM86B, TRAPPC5, TRAPPC6A, TRIM54, TRIM73, TRIM74, TRIML2, TRMT10A, TSPEAR, TUBB4B, TUBGCP3, UAP1, UBQLN1, UCP1, UGT2B15, UQCRC2, UQCRQ, VPS33A, VTI1A, WASHC5, WNK4, WNT8B, WSCD2, XPO7, YIPF4, YME1L1, ZBTB24, ZCCHC8, ZNF239, ZNF263, ZNF341, ZNF584, ZNF75A, ZNF891
